Paper: PMC4669433
Gene lists read by software from the paper's tables and supplementary files (Rummagene). Names were converted to human gene symbols, whatever the organism studied; row order is not kept.

Column: mmc1.xls-TableS3-Unnamed_1; mmc2.xls-167696P3P5P7-Unnamed_1
Caption: Supplementary material
Genes (427): PRDX6 EIF2A PAFAH1B1 DBNL FUS EEF2 STX7 CBR3 KRT84 LDHC UGDH UBXN6 ANKS6 CD276 POTEF GNAI1 MCAM EHD1 GANAB C6orf58 COPB2 FKBP9 TXNRD1 EIF3I FSCN1 ACSL3 PALM2AKAP2 PSMD3 ABCD2 ACTC1 HINT1 DNM2 NUDT5 ENAH LMAN1 RAB1A VAT1 NASP PGM1 PLP2 PPIC FGL2 H1-10 FUBP1 DOK1 PCBP1 MYADM MAT2B ABCE1 RBBP7 G3BP1 HMGB1 CAPZB IHH CCT6A UAP1 ANXA4 TMED7 ACTN2 GNAI2 LSM2 ACOT1 NACA C1QBP COX6C AKAP8 ACTB PSMD1 PRPF19 MYL6B RPN1 LDHAL6A RAB21 GNAT1 B3GALT4 GMPPB ELF3 NUCB1 ERH FLNA ICAM5 MYO1C NPM1 ACAT1 ZYX ETFA POTEE XRCC6 LMNB2 NME2 HSPA5 EWSR1 POTEI TPM2 PLIN1 GNAT2 MVP CNN3 GNE RHOA NME1 CALR PABPC1 PALLD KHSRP CAVIN1 TPM4 ALYREF GSTO1 HNRNPC ILF3 FLNC LMNA NUDC ALDH2 SUMO2 ANXA7 PSMD4 LASP1 VDAC2 RAN RBM14 PSMD9 DCTN2 PRMT1 HMGN2 UBB GFPT1 TBCA DDX39A MAP4 SFPQ SF3A3 MTA2 CALU RAB7A NEFL HNRNPL GNS PHGDH MYH9 ALCAM UQCRC1 PDIA4 SPAG1 UBA1 TXNL1 LPP ELOB EEF1A1 CKAP4 U2AF2 NCLN RBM4 GSTP1 TYRP1 ACOT9 HNRNPU TRIM28 CRYAB HNRNPF PGK2 PCNA ADH5 P3H1 PLIN3 DAB2 PAK2 SRPRB G6PD DDX42 P4HA1 LMO7 VBP1 PTMS RTN4 HDGF STMN1 CSRP1 PGAM4 RAB12 CLIC1 WDR1 ACTA1 KPNB1 COX5B CBR1 DDX5 FLNB RCN2 TPT1 ALDOA CDC42BPB VPS35 ACSL4 SND1 HADHB GNAT3 XRCC5 PLOD3 TMOD3 LDHA TPM1 MT1X SERPINE1 LMAN2 YBX3 CNN2 CDC37 MAP1A ERO1A SET DLD GNAS TUFM GNAI3 RBMX HSPB1 ACTG1 ACTN4 H2AJ ETFB RIOK2 DDOST EEF1G STAT1 EMD SYNC ARPC4 IKBIP PEPD PRDX2 MYOF AP2B1 TGM2 PI4KA RPN2 EIF3B PRDX5 RAB14 SRSF3 PPIB IMMT NQO1 DRP2 PHB1 CSE1L AP2M1 MT1E POMC SLC49A4 RBBP4 NUCB2 GNA11 PCBP2 AHSG TMED9 RCN1 CCDC6 HK1 SBDS CPNE1 STT3A PA2G4 DDX21 FKBP8 PPM1F TOM1 FHL1 CAPG ANXA2 DECR1 RCN3 PLOD2 PDXK RIC8A EIF3D PARVA PSMD2 SEC13 UBC PABPC4 ALDOC DDX6 SUN2 NCEH1 COPG1 RRBP1 GNAL MBNL1 RAB4B CAV1 KLF5 TPM3 PGAM1 STRAP KIF5B HSPA8 MLEC OPA1 ILK UQCRH CDV3 FHL2 SRSF2 BTBD7 AP2A1 UCHL1 PYGB PTBP1 TBCB ANXA5 SFXN3 SRSF7 CNPY2 BUB3 ATP4A RCC1 MYO1B EHD2 MYL6 APMAP PMPCB PLOD1 DHX15 CDC42 ARCN1 ACTN3 PRDX1 SF3A1 WDR49 ITPKB GNAO1 SUGT1 FUBP3 COPS4 DDX18 ERP44 EEF1B2 SUMO4 JPT1 UBR2 PPP1CB HMOX1 EEF1D ASPH PGM3 ITIH3 TWF1 DDX39B P4HA2 P4HB TMED4 QKI HSPA9 VASP AIMP1 ANXA1 STIP1 LRFN3 COPE PARK7 HESX1 CRTAP SGTA CRIP2 ADRM1 CALD1 PCBP3 HNRNPD LMNB1 VDAC1 POTEJ LDHB SRSF1 MT1G CD44 CAP2 NSF ACLY ALDH18A1 MTPN OAT HNRNPR HADHA MDN1 PGK1 PRSS2 MAP1B ACTN1 PPP1R12A GLIPR2 PDIA6 MT1M CNDP2 COPB1 ANXA11 TFRC MCM7 COMT NEFM CAP1 GNL1 ARPC2 DDX17 PRDX4 ANXA6 OTUB1 HNRNPM NONO BAG3 CSDE1 BASP1 PDIA3 PABPC3 PLEC ILF2 PHB2 COQ8B DDX3X TKT HNRNPK AGPS PPIA THY1 CNOT1 LIMA1

Column: mmc1.xls-TableS7-Unnamed_2
Caption: Supplementary material
Genes (81): CLTC TPM2 CTSB RACK1 ALDOC PLEC VDAC1 MAP4 DES SOD1 NUCLEOLIN HNRNPD UCHL1 PLIN3 TAGLN MYH9 ACTN1 NQO1 THBS1 HNRNPR TPM1 LGALS1 ITGB1 TUBB2A ILF2 VCL GSN CTSD LDHA MVP LASP1 MYOF CAPZA1 CANX MDH1 PA2G4 GSTP1 RPSA ANXA1 PRDX6 ASPH EEF1B2 MAP1B COL1A2 PDLIM4 PRDX1 YWHAB CYB5R3 HNRNPU RPS3A TCP1 SERPINH1 MYL9 AHNAK MAPRE1 FHL2 ANXA2 LMNA PFN1 HNRNPA2B1 CTNNA1 RNH1 VDAC2 TAGLN2 CDC42 COL6A2 STAT1 HNRNPK GNB1 GAPDH HSP90AB1 PPIB RTN4 HK1 CALR HSP90AA1 FLNA ANXA5 CNN2 ACTB CCT3
